Paper: PMC9834662
Gene lists read by software from the paper's tables and supplementary files (Rummagene). Names were converted to human gene symbols, whatever the organism studied; row order is not kept.

Column: LSA-2022-01457_TableS1.xlsx-Sheet1-Table_S1_List_of_genes_in_which_multiple_factors_were_co-localized
Genes (62): DEPP1, ZNF22, MYOD1, NR2F2, TNNT2, PDLIM3, ZFP36L2, PNMA1, TPM2, BIN1, ACTA1, TTN, TPM1, ATP6V1F, ACTN4, PRR7, ID3, CUL9, GMPPB, H3-3B, NCKAP5L, SLC22A31, TMCC2, JOSD2, LAD1, ACTC1, LDHD, LDB3, MLLT10, JUND, NES, H1-4, EEF1A1, H2AC20, SBF1, CCDC34, SELENOW, MRPL13, MYL4, AKAP8, GARIN5A, GRAMD2A, IL18BP, PDE4DIP, YWHAZ, CHD2, PA2G4, NRAS, FSCN2, ARRDC3, NUAK2, ZC3H12C, FAM20A, H2BC5, NAT10, SPMIP1, CA9, ZBTB48, MYL6, VASH2, ACTB, ID4
